Gene lists read by software from the paper's tables and supplementary files (Rummagene). Names were converted to human gene symbols, whatever the organism studied; row order is not kept.

Genes (45): ABLIM3, ADCY9, ARAF, ATG9B, ATP2B2, AXIN1, BCL2, BTRC, CHMP3, COMP, CRK, CTNS, EGF, EIF3G, GABARAP, GLI2, GNAI1, GNG8, GRM2, GYS1, HRH2, ITPR1, JUND, LALBA, LTBR, MAGOH, MC3R, NDUFB11, NRXN2, P2RY1, PAK1, PCNA, PIK3CD, PIK3CG, PLAA, PPP1CB, PRKCE, RPL11, SGK1, SIPA1L1, SOCS1, TXN, URAD, VEGFA, WNT9B
Column: supp_gr.240093.118_Supplemental_Table_S5.xlsx-C-Unnamed_125
Caption: Supplemental Material

Genes (43): ACTB, ADCY1, AKT2, ATP4A, ATP6V1E2, BCL2L1, BRAF, CALM1, CREBBP, DDX42, DLAT, FBXW11, GADD45B, GALC, GDA, GRIK1, GRM3, GRPR, ICOS, LAMP2, MECOM, MOS, MYLK, NOTCH3, PATJ, PIAS1, PLCE1, PPP1CC, PPP2R5D, RAP1A, RAPGEF2, ROBO3, SCN1A, SRF, THOC2, TPM2, TSC1, TYROBP, UGGT1, VAMP8, VEGFA, WNT1, WNT9A
Column: supp_gr.240093.118_Supplemental_Table_S5.xlsx-C-Unnamed_126
Caption: Supplemental Material

Genes (42): ADCY3, ARPC1A, ATP6V0A1, CAB39L, CACNG8, CALM3, CALML4, CAPN1, CAV3, CBL, CDC42, CHUK, CUL1, DUSP1, FGF22, FGF6, FLOT1, GNA13, IL4R, IRF3, ITPR3, KCNMB2, NFKB1, PAK4, PDGFRB, PIK3R3, PLCB4, POLE3, POP4, PRKAG1, PTH1R, RELA, RPS3, SDC1, SEC24A, SF3B3, SGK1, SMAD7, SORD, TNFSF18, WIPF1, WNT2B
Column: supp_gr.240093.118_Supplemental_Table_S5.xlsx-C-Unnamed_127
Caption: Supplemental Material

Genes (42): AKT1, ALLC, CACNA2D1, CALML3, CCL20, CHRNB3, CREB3L1, CTSH, EIF4G3, ERO1A, ESX1, FGF11, GNAI3, HERC3, HRAS, ITPKC, LSM8, MAPK10, MAPK3, MPZL1, MYLK2, NCF4, NDUFB9, PAK2, PATJ, PFKFB1, PIGU, PIK3R3, PLA2G4A, PPP2CA, PRKAG1, RAB5A, RAC3, RAF1, RHOA, RPL38, SEMA4G, SERPINF1, SLC3A2, SOCS5, THBS1, XCR1
Column: supp_gr.240093.118_Supplemental_Table_S5.xlsx-C-Unnamed_128
Caption: Supplemental Material

Genes (43): ABL1, ACTG1, ADCY2, AKT3, AP2M1, APC2, ATP1A1, ATP5F1A, CASP6, CCL25, CCND2, CTNNA1, DNAJC5B, ELOC, FGFR2, GNAI3, GPRC6A, HMGCR, HRAS, HSPA1A, IRS2, IRS4, ITGA4, MAPK9, MRPS17, MYC, OPRD1, PCGF1, PDE4C, PIK3CA, PPARGC1A, PPP2R2A, PRKCB, PYGM, RNF152, RPP25, SEC22B, SHC4, SOCS1, SYNPO, TACR1, TGFB2, TNFRSF18
Column: supp_gr.240093.118_Supplemental_Table_S5.xlsx-C-Unnamed_129
Caption: Supplemental Material

Genes (36): ADCY2, AGTR1, ATP6V1E2, BDKRB2, BMPR2, CAMK2A, CAMK2B, CREB3, CSF1R, DNM3, EIF2B3, FOS, FZD1, GNB3, HCN4, ITGB3, LSM7, MYL4, NHLRC1, NOS3, OXTR, PARD6G, PLA2G4B, PLA2G4F, PLAT, PPP2R2C, PRKAG2, RPLP0, RPS6KA4, RPS6KB2, SEC61A1, SOS1, TGFBR1, TRAF2, VAMP3, VCL
Column: supp_gr.240093.118_Supplemental_Table_S5.xlsx-C-Unnamed_130
Caption: Supplemental Material

Genes (40): AGTR2, ALOX12B, BIRC7, BMPR1B, CAMK2G, CCR9, CD38, DVL3, ENPP4, F2RL2, FOSL1, GNAI1, GNB4, HNRNPM, HTR1B, IL12RB1, IL5RA, ITGB8, LAMC2, MAP2K6, MAPK10, MAPK3, MAPK8, MTOR, NDUFA7, NOS1, NPR1, NTRK1, PABPC1, PDGFRA, PFN1, PIP5K1B, PLCB3, PPP3CB, RAB5B, RIPK1, RPL3, SYK, TXN2, WNT10B
Column: supp_gr.240093.118_Supplemental_Table_S5.xlsx-C-Unnamed_131
Caption: Supplemental Material

Genes (33): ADCY3, BIRC3, CDC40, CSNK1E, EIF3I, FGF8, FLNB, GDF5, GNG8, GPR119, HDAC4, INVS, MAP2K2, MAP3K7, MAPK8, MRPL34, NDUFV2, ORAI1, PAK2, PCK1, PCNA, PDE8A, PIK3CA, PIK3R5, PPP1CA, PPP1R12A, RASA4, RHOA, SHC3, SLC8A1, SOS2, TNFRSF12A, WWP2
Column: supp_gr.240093.118_Supplemental_Table_S5.xlsx-C-Unnamed_132
Caption: Supplemental Material

Genes (37): ADK, AKT3, ANAPC1, BCL2L11, BDNF, CALML4, CCND1, CD2, CD38, CREB1, CSF2RB, DIAPH3, EIF3C, FGF2, FZD9, GRK6, HADHA, IL19, MAPK11, MRPL13, MT-CO1, MTNR1B, NRAS, NTF3, OXTR, PARD6G, PDGFB, PHKG2, PRKAA1, PRKCA, PRKCB, RAF1, RALB, SF3A2, TEAD1, UBE2D1, YBX3
Column: supp_gr.240093.118_Supplemental_Table_S5.xlsx-C-Unnamed_133
Caption: Supplemental Material

Genes (36): A4GALT, ACVR2B, ATP1A2, BIRC5, BRAF, CACNA2D4, CACNG6, CHRNA7, CLDN6, EPO, FGF22, GABRR1, GNAI3, GSDMD, GSK3B, KCNN2, MAP2K1, MAPK12, NRAS, PAK1, PIK3R6, POLA2, PTCH1, RHOBTB2, RPS10, SEMA4F, SGK2, SH3KBP1, SHC2, SMAD9, SPHK1, TCIRG1, TUBAL3, UBE2G2, WNT7A, XAB2
Column: supp_gr.240093.118_Supplemental_Table_S5.xlsx-C-Unnamed_134
Caption: Supplemental Material

Genes (35): ACVR1B, ADCY10, ADCY6, ADCY8, AKT3, AMPH, CACNA1S, CALM3, CCND2, CDC42, CHRM2, CISH, CUL3, DGKH, DLG2, ELK1, FAU, FGF20, IFNA14, ITGAV, LIPE, NDUFA11, NR4A1, NUP107, PARP3, PDE3B, PFN3, PPP1R3D, PPP2CA, RAC2, RUVBL1, SF3B4, STAT2, UBE2J1, WDR24
Column: supp_gr.240093.118_Supplemental_Table_S5.xlsx-C-Unnamed_135
Caption: Supplemental Material

Genes (35): ACOX1, ADRA1D, AMPD1, CALML3, CD28, CREB1, CXCR4, DPYSL2, F2R, FZD5, GEMIN8, GNAL, GNAS, HDAC5, IFNA6, IGF1R, IL20RB, ITGB5, MAP3K5, MAPK1, MAPK10, MRPS18C, MYH15, NADK2, NDUFC1, P4HB, PIK3R1, PPP1CA, RYR2, SFRP5, SOS1, UBE2H, VASP, VPS25, WNT10A
Column: supp_gr.240093.118_Supplemental_Table_S5.xlsx-C-Unnamed_136
Caption: Supplemental Material

Genes (31): ADCY4, ADCY6, ATF2, ATP2B3, CALM1, CALML3, CARD6, CASP12, CCL8, DLG2, EIF4EBP1, FZR1, GABRA5, HYI, IL17RB, ITGAM, MAP2K3, MAPK8, MPDZ, NCBP2, PIK3CA, PLA2G2A, PPP2R2A, PRKCA, RAC1, RAC2, RPS25, SOX2, SRGAP1, UBE2G1, WAS
Column: supp_gr.240093.118_Supplemental_Table_S5.xlsx-C-Unnamed_137
Caption: Supplemental Material

Genes (31): ADCY9, AREG, BBC3, BDKRB1, CALM3, CAMK2A, CAMK2G, CLDN23, COL4A2, FGFR4, GRM8, LAMTOR2, MAPK1, MSN, OLR1, PDE10A, PIK3CB, PMM2, POP5, PRKACA, RAPGEF3, RELA, RPL35A, RRBP1, SFRP1, SLIT2, THPO, TIAM1, TNFSF8, UBE2W, ZFHX3
Column: supp_gr.240093.118_Supplemental_Table_S5.xlsx-C-Unnamed_138
Caption: Supplemental Material

Genes (31): ACAT2, ACTB, ADCY1, ADCY6, ARFGEF2, BCAP31, BMPR1A, CACNG1, EDNRA, EIF3F, FGF21, HK1, IFNA4, LAMB3, LEF1, LRRC4, MYL11, NME1, PANX1, PDGFRA, PIK3R2, PPP1CB, PPP2R2C, PTGER1, RASGRP4, RPS6, SCARB1, SOS1, SSTR2, UBE2M, WNT3A
Column: supp_gr.240093.118_Supplemental_Table_S5.xlsx-C-Unnamed_139
Caption: Supplemental Material

Genes (31): ATP6V1B1, CACNG7, COL4A1, CSF2RA, CTSG, DVL1, EDEM2, EDNRB, EPHA2, EPN2, ERBB3, GALNT18, GNG3, GNGT1, GRIN2D, KDR, LAMTOR3, MAPKAPK5, MYH7, MYH9, NECTIN3, NRAS, PDGFB, PRL, PRPS2, RBCK1, RPS15A, SENP2, SOS2, UBA6, WAS
Column: supp_gr.240093.118_Supplemental_Table_S5.xlsx-C-Unnamed_140
Caption: Supplemental Material

Genes (30): ACTG1, ANGPT1, ATP6V1E2, BIN1, CSNK2A2, DGKA, EDEM1, GNG10, GNG12, HMBS, HTR6, IL10, ITGA2, ITGB1, JUND, MET, NCAM2, OCLN, PDGFD, PIK3R1, PIP5K1C, POLR3G, PPP1CA, PPP1CC, PPP1R12B, PRKAB2, PRKD2, RYR2, SMURF2, THRB
Column: supp_gr.240093.118_Supplemental_Table_S5.xlsx-C-Unnamed_141
Caption: Supplemental Material

Genes (28): ADCY7, ADRA1A, APLNR, BAG2, CAMK2A, CLDN5, EPHB4, FGF20, FGF4, ITGA2, ITPA, ITPR3, KCNJ12, LEF1, LPAR2, LRP5, MAPT, MYL12A, MYL2, NUP155, PIK3C2G, PIP5K1A, PKLR, PPP1CC, PTGFR, RAP1B, SYK, UBE2S
Column: supp_gr.240093.118_Supplemental_Table_S5.xlsx-C-Unnamed_142
Caption: Supplemental Material

Genes (28): ACTN4, ADCY1, BCL2, BTRC, CACNB1, CFL2, FGF1, FZD3, GNAQ, HSPA8, IL15, KCNU1, KDR, OAS3, PAFAH1B2, PDCD1, PDE1B, POLR2A, PPP1CB, PRLR, RAC3, RAPGEF4, RPS29, RXFP3, STAT3, UPF3B, WFS1, WNT3
Column: supp_gr.240093.118_Supplemental_Table_S5.xlsx-C-Unnamed_143
Caption: Supplemental Material

Genes (27): AGPAT1, ANGPT1, BTRC, CACNB2, CCR7, CNGB1, CXCL5, EFNA3, FBXW11, GABRG3, HYAL4, IKBKG, IL23R, ITGB6, MAX, MYLK3, PIK3R2, POLR1D, PPP2R1B, PRKCA, PSD4, SEMA5A, SSTR5, SUMO1, TSC2, TUBA8, TUSC3
Column: supp_gr.240093.118_Supplemental_Table_S5.xlsx-C-Unnamed_144
Caption: Supplemental Material

Genes (28): ADCY9, ATP1B2, ATP6V1B2, CD14, CHRM5, FBXW11, FGF4, FN1, GATA4, GNG4, GTF2IRD1, HRAS, HSPA4L, IL13RA1, MAP4K2, MTOR, NDUFS6, NLK, NMUR2, PDGFD, PFAS, PLA2G4E, PPP2R1B, PSD, RGS3, RPL13A, SEC61A1, TYK2
Column: supp_gr.240093.118_Supplemental_Table_S5.xlsx-C-Unnamed_145
Caption: Supplemental Material

Genes (28): ALDH3A1, ANTXR2, ATF2, ATP6V0A1, C3AR1, CSNK1A1, EPHB2, FGF1, GNG12, GRK3, GSK3B, IL17RE, ITGB1, MAP2K1, PHKG1, PIK3R3, PIK3R5, PIKFYVE, PLCB3, POLE, RPS11, RPS6KB2, RRAS, SIGLEC1, SMAD3, SPHK1, STT3A, WNT2
Column: supp_gr.240093.118_Supplemental_Table_S5.xlsx-C-Unnamed_146
Caption: Supplemental Material

Genes (28): ADORA3, CACNA1D, CAMK4, CLDN24, DVL1, GAB2, HSP90AB1, HSPH1, IL1A, LIF, MAP2K1, MAPK13, MRPL35, MYC, MYLK2, PABPC4L, PDCD1LG2, PLCG1, PLN, POLD2, PTGIR, SRC, STAT2, TKTL1, TLN1, VEGFC, VPS37B, WNT7B
Column: supp_gr.240093.118_Supplemental_Table_S5.xlsx-C-Unnamed_147
Caption: Supplemental Material

Genes (28): ADPRM, AFP, ARPC2, ATP6V1E1, CACNA1F, CACNA1S, CGNL1, CXCR3, CYFIP1, DKK4, FGF10, FGF3, G6PC1, IFNA1, IL17RC, IL2RA, KCNMA1, L1CAM, MRPL11, NOS3, NPBWR1, PIP4K2B, PLA2G4A, RAPGEF1, RASA1, RHEB, SIL1, TLR6
Column: supp_gr.240093.118_Supplemental_Table_S5.xlsx-C-Unnamed_148
Caption: Supplemental Material

Genes (28): ADCY2, ARF6, ATP6V1G3, BCL2, CCL2, CREB1, CSF1, FGF1, GNG13, GRIK2, LAMA5, MARCHF6, MET, MOB1B, MRPL20, NGF, PDGFD, PIGS, PKLR, PLCB3, PLCZ1, POM121L2, PPBP, PPP1R12A, PPP2R2A, RAB35, SOCS6, STK11
Column: supp_gr.240093.118_Supplemental_Table_S5.xlsx-C-Unnamed_149
Caption: Supplemental Material

Genes (26): ATP1A4, BHMT, CAMK2B, CD80, CYSLTR1, DRD2, EDEM3, FGF4, FLNC, FMR1, FOXO3, GDF7, GUK1, HGF, IL23A, MAPK1, PIK3R2, PIK3R6, PPP2R2C, PPP3R1, RAB11FIP1, RPS16, RYR1, THBS4, TNF, TNFRSF8
Column: supp_gr.240093.118_Supplemental_Table_S5.xlsx-C-Unnamed_150
Caption: Supplemental Material

Genes (25): CALML4, CHRM1, CXCL14, CXCR1, EEF1A1, EFNA3, F2RL3, FGF21, FGFR1, FYN, HGS, LPIN1, NPR2, PLA2G4B, PPP2CB, PRKAB2, PRKG2, PVR, RASGRF2, RPL7A, SLC9A1, STAT6, TICAM1, TMSB4X, UBXN6
Column: supp_gr.240093.118_Supplemental_Table_S5.xlsx-C-Unnamed_151
Caption: Supplemental Material

Genes (25): ADCY2, ARPC1B, CACNA1B, CALM2, CCR6, CLDN8, CXCR6, EIF4E2, ENTPD1, FGFR4, GNA15, GNAI3, GRK1, HTR5A, IFNA5, IL1B, ITPR1, JAM2, LAMA3, LATS2, PIK3R2, RALBP1, SKP1, THBS4, TUBA4A
Column: supp_gr.240093.118_Supplemental_Table_S5.xlsx-C-Unnamed_152
Caption: Supplemental Material

Genes (22): CADM1, CDK6, COL9A2, CXCL12, DERL1, GNG11, ITGA4, KCNMB2, KPNB1, MAPK14, MYLK4, NFKBIA, NHERF1, NME7, PTPN5, RAC1, SESN2, STAT4, TGFBR1, TH, VIPR2, WNT3A
Column: supp_gr.240093.118_Supplemental_Table_S5.xlsx-C-Unnamed_153
Caption: Supplemental Material

Genes (23): BCL2L11, CD8B, EFNA4, EGFR, FCSK, GHSR, HRAS, HSPBP1, MRPL36, NF1, NT5C2, PALS1, PDGFD, PPP2CA, PPP3CB, RHOA, ROCK2, SAP18, SEC61A2, SLIT1, TBXA2R, TNFRSF10B, WNT4
Column: supp_gr.240093.118_Supplemental_Table_S5.xlsx-C-Unnamed_154
Caption: Supplemental Material

Genes (25): CAMK2D, CAV1, CSF1R, CSF3R, CXCL13, EFNA2, FADD, GRK3, HRH1, IL6ST, MAP3K20, MAP3K5, MRPS10, NTNG2, NUP210L, PAK1, PRIM2, PRKCG, RRAGA, RUFY1, SLC8A3, THBS1, VAV3, VEGFA, YWHAG
Column: supp_gr.240093.118_Supplemental_Table_S5.xlsx-C-Unnamed_155
Caption: Supplemental Material

Genes (24): ADRA2B, ALAS2, AMOTL1, COL4A4, CXCL11, EDAR, FGFR2, GRB2, ITGAV, ITPR1, MAPK8, NRAS, NXT1, PARD6B, PDGFRA, POLR1F, PPP3CC, PTPN11, RYR3, TCIRG1, TGFB3, TRPM7, TSHR, YOD1
Column: supp_gr.240093.118_Supplemental_Table_S5.xlsx-C-Unnamed_156
Caption: Supplemental Material

Genes (22): AKT3, ARHGEF18, CAMK2G, CHRNA1, COQ6, CREB3, CRYAB, EEA1, EIF3B, IKBKB, IL13, IL17RA, ITGB4, MYL7, NFKB1, PFN3, PIK3CD, PPP3R2, RAF1, RRM2B, VAV1, VPS26B
Column: supp_gr.240093.118_Supplemental_Table_S5.xlsx-C-Unnamed_157
Caption: Supplemental Material

Genes (23): ARFGAP3, ARRB1, B3GAT1, BDNF, CLDN19, CLEC7A, CXCL11, EPOR, ERBB2, FXYD2, GABRA3, GNAI2, GRB2, IRAK4, MAPK3, MYH11, NUP37, PGM1, PPP1R15A, PPP3CB, RPL7, SPATA13, UNC5C
Column: supp_gr.240093.118_Supplemental_Table_S5.xlsx-C-Unnamed_158
Caption: Supplemental Material

Genes (23): ADRB3, AGTR1, ALDH5A1, ANGPT2, CADM3, CARD9, CREBBP, ELAC2, GSK3A, HPRT1, IGF2R, IL1R2, ITGAV, LMAN2, MAPK10, MPL, NTF4, P2RX5, PAK5, PIK3R1, RDX, RPS7, SEC61G
Column: supp_gr.240093.118_Supplemental_Table_S5.xlsx-C-Unnamed_159
Caption: Supplemental Material

Genes (21): ADRA1A, AFDN, AK3, BCAR1, BMP7, CACNG2, CLTA, F2, FGF20, GRK5, HSP90AA1, IL6, ITGA5, ITGAM, MRPL28, OPRD1, P4HA2, PDGFA, PLA2G4D, PLCB2, RNPS1
Column: supp_gr.240093.118_Supplemental_Table_S5.xlsx-C-Unnamed_160
Caption: Supplemental Material

Genes (21): ADCY5, ARPC1A, BDH1, CLDN18, CNR1, EIF2AK2, FGF6, FLNA, GABRB2, IFNA7, IFNB1, IFNL3, LEP, MAPK10, MRPS21, POLR1H, PRKCE, SEMA3C, SPHK2, STRAP, TNFRSF1A
Column: supp_gr.240093.118_Supplemental_Table_S5.xlsx-C-Unnamed_161
Caption: Supplemental Material

Genes (22): AKT3, AMPD2, CBLC, CREB3L2, CTF1, CTSS, DERL3, GADD45A, HTR7, ITGA9, LAMB1, NCF1, NOD1, NOS3, PDGFB, PLA2G4B, PRKAA2, PRKD1, RAC3, S1PR4, SEMA6B, UPF2
Column: supp_gr.240093.118_Supplemental_Table_S5.xlsx-C-Unnamed_162
Caption: Supplemental Material

Genes (20): CD86, DYNC2H1, EDNRA, EIF3D, ERBB2, FGF22, FGFR2, FLNA, GNG5, HTR2A, INHBC, ITGA2B, ITGA6, MAN1A2, MAPK8, PDIA6, PLXNB3, POLR2H, SSH3, TNNC2
Column: supp_gr.240093.118_Supplemental_Table_S5.xlsx-C-Unnamed_163
Caption: Supplemental Material

Genes (23): AGAP1, AGPAT2, ARHGAP35, ATF4, CLDN9, EIF2B4, GNAO1, IFNA13, ITPR1, MRPL1, MYL10, P2RX7, PDE6D, PIK3CG, PLN, RAC3, RHOA, SEMA3B, SHOC2, STAT5B, TAB1, TLR2, UBQLN3
Column: supp_gr.240093.118_Supplemental_Table_S5.xlsx-C-Unnamed_164
Caption: Supplemental Material

Genes (22): ADRA1D, AKT1, CDS1, CFL1, CHRND, CYBB, DNAJB12, EIF2S1, FGF12, GABBR1, GRK4, LAMA4, MAP3K7, MAPK1, MRPS7, MYL6, PDE3A, PDGFC, RAP1GAP, SHC4, TFRC, TRHR
Column: supp_gr.240093.118_Supplemental_Table_S5.xlsx-C-Unnamed_165
Caption: Supplemental Material

Genes (21): ADORA2A, AKT2, CALM2, CASP3, CCL1, CLDN1, CXCL2, DNAJC1, EEA1, F2R, FGF16, FLNC, GEMIN5, GLP1R, IMPDH2, KIT, KRAS, P2RX3, PTPRM, RPS28, SC5D
Column: supp_gr.240093.118_Supplemental_Table_S5.xlsx-C-Unnamed_166
Caption: Supplemental Material

Genes (24): ADORA2B, ATG5, ATP1A3, CAV3, CDH1, CDKN1A, CXCL12, FDFT1, GNAI1, GRB2, GRM5, GUCY2D, HRAS, ITGAE, MYH4, MYLK3, NFKBIB, POLR2B, RAP1A, RASSF1, RNF185, RPL28, THOC1, TUBA1B
Column: supp_gr.240093.118_Supplemental_Table_S5.xlsx-C-Unnamed_167
Caption: Supplemental Material

Genes (19): CACNG4, CHMP2B, CHRM3, CHUK, CRLF2, DRD5, EIF5B, EXTL3, GNG7, KRAS, KSR1, MAN1B1, MAP2K1, NF2, PDE6B, PFN1, PIK3R3, RPS19, SRGAP2
Column: supp_gr.240093.118_Supplemental_Table_S5.xlsx-C-Unnamed_168
Caption: Supplemental Material

Genes (23): ADCY5, ARHGAP5, ATP2A2, COL4A6, ERLEC1, FCGR1A, GADD45G, GNAI1, GNAQ, HSD3B1, ICAM1, IFNAR1, LPAR1, MYL12B, MYL9, NUP43, PLAAT3, PLCB3, PLXNA1, PRKCI, PTGER2, RPS8, SUCNR1
Column: supp_gr.240093.118_Supplemental_Table_S5.xlsx-C-Unnamed_169
Caption: Supplemental Material

Genes (20): ADRB2, ATP2B1, ATP6V1B2, BMP7, CCR6, CRK, DUSP2, FYB1, HGD, HRH4, ITGA9, ITGB7, NLRP6, NOS2, PAK1, POLR2L, RPL4, SEMA7A, SH3GLB1, TNXB
Column: supp_gr.240093.118_Supplemental_Table_S5.xlsx-C-Unnamed_170
Caption: Supplemental Material

Genes (16): ATP6V1C2, CD8A, FASLG, GABARAPL1, IFNLR1, ITGA1, MAP2K2, MAP2K3, PLXNB2, PRKACA, ROCK1, RPL29, SLC25A4, SNX12, TAAR2, TGFBR2
Column: supp_gr.240093.118_Supplemental_Table_S5.xlsx-C-Unnamed_171
Caption: Supplemental Material

Genes (16): AMHR2, AMPD3, CACNA2D2, COL1A2, GNB2, IQGAP3, ITGA11, PARD6B, PIK3CA, PIK3R2, PLCG1, PPAT, RAF1, ROBO1, RPL22, TSHB
Column: supp_gr.240093.118_Supplemental_Table_S5.xlsx-C-Unnamed_172
Caption: Supplemental Material

Genes (16): ARRB2, CAMK2D, CCR9, CHRM4, CREB3L3, EFNA1, F2R, GMPS, HSPA1B, ITGAD, MAPK3, PHKG2, PHLPP1, RPS5, SFTPA1, SHC2
Column: supp_gr.240093.118_Supplemental_Table_S5.xlsx-C-Unnamed_173
Caption: Supplemental Material

Genes (15): CHRNA9, CSF3, CYTH2, EFNB2, ETS1, GSN, HMOX1, KRAS, MAP2K1, NT5M, PTK2, RAPGEF3, RPL10A, TNF, VAV1
Column: supp_gr.240093.118_Supplemental_Table_S5.xlsx-C-Unnamed_174
Caption: Supplemental Material

Genes (15): ACOX3, ADSS1, DYNC1I1, EGF, EGFR, FAS, FGF23, IL7, MCHR1, PIK3CD, POLR3C, PPP3R1, SHC1, SIPA1L3, VEGFD
Column: supp_gr.240093.118_Supplemental_Table_S5.xlsx-C-Unnamed_175
Caption: Supplemental Material

Genes (17): AKT1, CTSL, GRIN2A, INHBB, ITGB3, MCEE, MRAS, PDE6A, PPBP, PPP3R2, PRKG2, RAB8A, RPS6KA3, SHC3, TACR3, VAV2, VAV3
Column: supp_gr.240093.118_Supplemental_Table_S5.xlsx-C-Unnamed_176
Caption: Supplemental Material

Genes (13): CX3CL1, ERBB4, FGF9, FLT4, GRIK3, JUN, MAP3K2, PRKCB, PTEN, RAC1, RGS14, RHOA, TNFRSF9
Column: supp_gr.240093.118_Supplemental_Table_S5.xlsx-C-Unnamed_177
Caption: Supplemental Material

Genes (14): AK6, CCL3, CHRM3, CHRM4, CXCR4, DAXX, GRIN1, ITGB7, MAPK9, NRAS, PKN3, RPL37A, RRAS, VDAC3
Column: supp_gr.240093.118_Supplemental_Table_S5.xlsx-C-Unnamed_178
Caption: Supplemental Material

Genes (16): ADA, ADORA2B, CACNA1C, CCKAR, CD36, CDC37, CHRM1, COMP, FGF3, GNB1, GNG8, IL21, MVB12B, RPL8, RPN1, SSH1
Column: supp_gr.240093.118_Supplemental_Table_S5.xlsx-C-Unnamed_179
Caption: Supplemental Material

Genes (14): ADCY4, CCL24, CHAD, GLDC, GNGT2, IL17C, ITGB3, MAPK10, NUDT5, PPIF, S1PR5, TLN2, WASF2, WIPF3
Column: supp_gr.240093.118_Supplemental_Table_S5.xlsx-C-Unnamed_180
Caption: Supplemental Material

Genes (14): ARHGEF7, CXCL12, FGF7, GLRB, GNAS, IL5, NDST4, PGF, PIKFYVE, PLA1A, PML, RELN, SLC8A1, TGFBR1
Column: supp_gr.240093.118_Supplemental_Table_S5.xlsx-C-Unnamed_181
Caption: Supplemental Material

Genes (14): ADCY8, CACNA1G, CD14, CD40LG, COL9A3, DGKK, FGF23, GNG12, GZMA, MAP2K6, PRKCB, TIAM1, VPS4A, VWF
Column: supp_gr.240093.118_Supplemental_Table_S5.xlsx-C-Unnamed_182
Caption: Supplemental Material

Genes (13): ADRA2A, ADRB2, AKT3, ATP1B4, BAD, CALM3, CREB5, IQGAP1, MAGI1, MTMR2, SHC2, STX7, VEGFB
Column: supp_gr.240093.118_Supplemental_Table_S5.xlsx-C-Unnamed_183
Caption: Supplemental Material

Genes (14): ADCY1, CAMK2G, GNAI3, ITGB3, LPCAT2, MAPK1, MAPK8, MARCO, MC4R, NGF, PIK3R1, SOS2, TSLP, WASHC1
Column: supp_gr.240093.118_Supplemental_Table_S5.xlsx-C-Unnamed_184
Caption: Supplemental Material

Genes (13): CACNA1A, CALML3, DOCK2, FGFR4, IFNB1, LAT, MYH10, NDUFS4, PIK3CA, SHC3, SPART, SSTR1, THBS3
Column: supp_gr.240093.118_Supplemental_Table_S5.xlsx-C-Unnamed_185
Caption: Supplemental Material

Genes (10): ARPC1B, ATP6V1E1, ELK1, FGF21, FSHR, GDF5, IGF1R, NF1, RALB, SOS2
Column: supp_gr.240093.118_Supplemental_Table_S5.xlsx-C-Unnamed_186
Caption: Supplemental Material

Genes (11): ATP6V1H, CNGA2, CRK, CYSLTR2, INHBA, PREX1, RAB5B, RASGRF2, SOS1, TSC2, VPS29
Column: supp_gr.240093.118_Supplemental_Table_S5.xlsx-C-Unnamed_187
Caption: Supplemental Material

Genes (12): ADORA2A, ADRB1, CTPS2, CXCL16, F2R, FGF16, FGFR2, FLT1, FLT4, LAMA2, MYL12B, PDE1C
Column: supp_gr.240093.118_Supplemental_Table_S5.xlsx-C-Unnamed_188
Caption: Supplemental Material

Genes (11): ARFGAP2, CALM1, CRK, CXCR1, FGF22, GABRA4, HTR4, PIGC, PIK3CA, RAC3, VEGFD
Column: supp_gr.240093.118_Supplemental_Table_S5.xlsx-C-Unnamed_189
Caption: Supplemental Material

Genes (12): ADCY9, ARF6, CD40, LAMC3, LHB, PDGFRA, PIK3R3, PLA2G4D, SPR, SYNGAP1, TNNI3, WAS
Column: supp_gr.240093.118_Supplemental_Table_S5.xlsx-C-Unnamed_190
Caption: Supplemental Material

Genes (11): BRAF, CHMP5, COL1A1, FGF6, GRID2, HRAS, HSD17B1, IGF1R, ITGAM, OSMR, RAP1A
Column: supp_gr.240093.118_Supplemental_Table_S5.xlsx-C-Unnamed_191
Caption: Supplemental Material

Genes (11): ATP2B4, CACNA1I, CHMP7, COL6A3, FPR3, IL2RB, ITGA1, ITGA2B, LAMA1, PIK3R3, PISD
Column: supp_gr.240093.118_Supplemental_Table_S5.xlsx-C-Unnamed_192
Caption: Supplemental Material

Genes (12): CCKBR, FGFR1, GNAI2, GNG2, HAO2, INSR, ITGA9, NEDD4L, RAPGEF2, ROCK1, THBS3, TNFRSF4
Column: supp_gr.240093.118_Supplemental_Table_S5.xlsx-C-Unnamed_193
Caption: Supplemental Material

Genes (11): ALG14, CCND1, FGF20, FGFR1, GALR1, GNB5, IL3, PIK3R1, PPM1A, RAPGEF5, RASGRP2
Column: supp_gr.240093.118_Supplemental_Table_S5.xlsx-C-Unnamed_194
Caption: Supplemental Material

Genes (11): ADSS1, BAIAP2, CACNG5, GRIA1, IL4, PGF, PLA2G2F, PLCE1, RAB11FIP5, RAC1, TGFB3
Column: supp_gr.240093.118_Supplemental_Table_S5.xlsx-C-Unnamed_195
Caption: Supplemental Material

Genes (10): ARHGEF1, GLP2R, GRIA1, LPAR5, MAPK8IP1, OSM, PDPK1, PIP5KL1, RGL1, UCKL1
Column: supp_gr.240093.118_Supplemental_Table_S5.xlsx-C-Unnamed_196
Caption: Supplemental Material

Genes (10): BCAR1, CCR7, IDUA, IFNA2, IKBKB, LIMK1, MAPK8IP2, NTRK1, PRKACB, UTS2R
Column: supp_gr.240093.118_Supplemental_Table_S5.xlsx-C-Unnamed_197
Caption: Supplemental Material

Genes (10): AK6, CNR1, F2, FASLG, IL2RG, INSR, MAPK3, PTGER3, TNFSF11, VAV2
Column: supp_gr.240093.118_Supplemental_Table_S5.xlsx-C-Unnamed_198
Caption: Supplemental Material

Genes (11): ALDH3B1, AMH, AVPR2, COL6A1, F2RL3, IBSP, PTK2, RAF1, RAPGEF5, SMAP2, TNFRSF11B
Column: supp_gr.240093.118_Supplemental_Table_S5.xlsx-C-Unnamed_199
Caption: Supplemental Material

Genes (10): ACSS2, ADCY3, FSHR, IFNA1, JAK1, PAK1, PLCE1, SNX3, TIAM1, TLN2
Column: supp_gr.240093.118_Supplemental_Table_S5.xlsx-C-Unnamed_200
Caption: Supplemental Material

Genes (9): ARHGEF12, COL6A2, GRB2, HTR4, MOS, PIK3R2, PRKCZ, RAB11FIP2, UROD
Column: supp_gr.240093.118_Supplemental_Table_S5.xlsx-C-Unnamed_201
Caption: Supplemental Material

Genes (9): CCL8, CREB3L3, ITGB7, NGF, P2RY10, PPM1B, PTPN11, SMAP1, ST3GAL5
Column: supp_gr.240093.118_Supplemental_Table_S5.xlsx-C-Unnamed_202
Caption: Supplemental Material

Genes (9): CCR5, CTPS1, EZR, GHSR, KDR, LEPR, MAPK3, MRAS, RALB
Column: supp_gr.240093.118_Supplemental_Table_S5.xlsx-C-Unnamed_203
Caption: Supplemental Material

Genes (9): CXCL1, EGF, FGF1, FLT4, FOLR2, KISS1R, LDHA, PIP5K1B, PLA2G6
Column: supp_gr.240093.118_Supplemental_Table_S5.xlsx-C-Unnamed_204
Caption: Supplemental Material

Genes (9): CXCR5, ENAH, FGF4, GNB4, GRM1, PGAP1, TAOK1, VEGFD, VPS4B
Column: supp_gr.240093.118_Supplemental_Table_S5.xlsx-C-Unnamed_205
Caption: Supplemental Material

Genes (8): ANGPT1, KIF5C, NMBR, PLA2G3, RELB, ROCK2, SIPA1L2, TNFSF4
Column: supp_gr.240093.118_Supplemental_Table_S5.xlsx-C-Unnamed_206
Caption: Supplemental Material

Genes (9): CACNA1D, CDA, CDH1, CHMP1A, GRM6, MAPK3, PF4, PLCG2, SPP1
Column: supp_gr.240093.118_Supplemental_Table_S5.xlsx-C-Unnamed_207
Caption: Supplemental Material

Genes (9): ATP5PB, CACNA1F, DNM3, IKBKG, ITGAV, PGF, SSTR5, TGFB2, TIAM1
Column: supp_gr.240093.118_Supplemental_Table_S5.xlsx-C-Unnamed_208
Caption: Supplemental Material

Genes (9): ARF6, IDO1, ITGA4, MYL7, P2RX2, PARD6A, RRAS, SMURF1, TNFSF12
Column: supp_gr.240093.118_Supplemental_Table_S5.xlsx-C-Unnamed_209
Caption: Supplemental Material

Genes (9): ACVR1B, ARPC5L, FGF23, FGF9, GCNT4, GHR, ID1, IL2RA, SGK3
Column: supp_gr.240093.118_Supplemental_Table_S5.xlsx-C-Unnamed_210
Caption: Supplemental Material

Genes (8): ARAP1, BCAR1, CDIPT, GAB2, IL2, LAMTOR3, PARD3, PLCB4
Column: supp_gr.240093.118_Supplemental_Table_S5.xlsx-C-Unnamed_211
Caption: Supplemental Material

Genes (9): ARHGEF6, ATP5MC1, CACNA1E, CCL22, GRK2, LCP2, MLST8, TAAR9, ZAP70
Column: supp_gr.240093.118_Supplemental_Table_S5.xlsx-C-Unnamed_212
Caption: Supplemental Material

Genes (8): CHRNB4, FN1, IGF1R, ITGAM, KIF5A, PIK3R3, POLR1H, STK3
Column: supp_gr.240093.118_Supplemental_Table_S5.xlsx-C-Unnamed_213
Caption: Supplemental Material

Genes (9): ARPC5, DHCR24, EPS15L1, GHR, HRAS, LTB4R, PLA2G5, STMN1, TNFRSF19
Column: supp_gr.240093.118_Supplemental_Table_S5.xlsx-C-Unnamed_214
Caption: Supplemental Material

Genes (9): AADAT, ARHGAP35, FGF3, FGFR1, GABBR1, IL19, LAT, NFATC3, PRKCZ
Column: supp_gr.240093.118_Supplemental_Table_S5.xlsx-C-Unnamed_215
Caption: Supplemental Material

Genes (7): FGF16, GABRB1, ITGA2B, IZUMO1R, LAMA5, MAP3K12, ST6GALNAC6
Column: supp_gr.240093.118_Supplemental_Table_S5.xlsx-C-Unnamed_216
Caption: Supplemental Material

Genes (6): CALM1, CRHR2, EPO, HSPA1B, RAB22A, TREH
Column: supp_gr.240093.118_Supplemental_Table_S5.xlsx-C-Unnamed_217
Caption: Supplemental Material

Genes (7): CCL11, DUSP7, GRID1, HGF, OAT, PLA2G10, ZFYVE27
Column: supp_gr.240093.118_Supplemental_Table_S5.xlsx-C-Unnamed_218
Caption: Supplemental Material

Genes (7): ALDH2, CCR4, CSF1, EXOC2, RAC1, RXFP2, SNX6
Column: supp_gr.240093.118_Supplemental_Table_S5.xlsx-C-Unnamed_219
Caption: Supplemental Material

Genes (6): CHRNA5, ITGA2, PRKACB, SOS2, VEGFD, WWP1
Column: supp_gr.240093.118_Supplemental_Table_S5.xlsx-C-Unnamed_220
Caption: Supplemental Material

Genes (6): BAD, CSF1R, FGF21, GRIK4, PGLS, RAB4A
Column: supp_gr.240093.118_Supplemental_Table_S5.xlsx-C-Unnamed_221
Caption: Supplemental Material

Genes (7): AKT3, DPYD, FGFR4, GABRA1, IQSEC2, PLA2G2D, TNFSF10
Column: supp_gr.240093.118_Supplemental_Table_S5.xlsx-C-Unnamed_222
Caption: Supplemental Material

Genes (7): BMPR2, GPR35, LAMC2, MMUT, PLD2, SOS1, TAB2
Column: supp_gr.240093.118_Supplemental_Table_S5.xlsx-C-Unnamed_223
Caption: Supplemental Material

Genes (7): CACNA2D3, HSPA2, IL1A, PIK3CA, PTH2R, RAF1, SLC33A1
Column: supp_gr.240093.118_Supplemental_Table_S5.xlsx-C-Unnamed_224
Caption: Supplemental Material

Genes (6): DCTPP1, ELK1, FASLG, MEF2C, PTGER4, SPG21
Column: supp_gr.240093.118_Supplemental_Table_S5.xlsx-C-Unnamed_225
Caption: Supplemental Material

Genes (6): ENPP7, FLT3, GRIN1, JAK2, RAP1A, VTA1
Column: supp_gr.240093.118_Supplemental_Table_S5.xlsx-C-Unnamed_226
Caption: Supplemental Material

Genes (7): CCR10, CYTH4, DRD5, IFNAR2, PAK2, PRKACB, RELA
Column: supp_gr.240093.118_Supplemental_Table_S5.xlsx-C-Unnamed_227
Caption: Supplemental Material

Genes (7): DDIT3, EGF, EHD1, HTR7, IL20RB, PON1, RASGRP4
Column: supp_gr.240093.118_Supplemental_Table_S5.xlsx-C-Unnamed_228
Caption: Supplemental Material

Genes (6): ANO2, FGF22, GNGT1, HMGCL, HTR1D, THBS1
Column: supp_gr.240093.118_Supplemental_Table_S5.xlsx-C-Unnamed_229
Caption: Supplemental Material

Genes (7): CHMP2A, FGF9, GNG12, GRIN2B, HSPA1L, IFNA4, MT-CO1
Column: supp_gr.240093.118_Supplemental_Table_S5.xlsx-C-Unnamed_230
Caption: Supplemental Material

Genes (6): EPN1, FGF20, GNGT2, LPAR6, PLCB1, TNFRSF17
Column: supp_gr.240093.118_Supplemental_Table_S5.xlsx-C-Unnamed_232
Caption: Supplemental Material

Genes (6): CSF2RA, NGF, OLAH, P2RY14, PLD1, PPP5C
Column: supp_gr.240093.118_Supplemental_Table_S5.xlsx-C-Unnamed_233
Caption: Supplemental Material

Genes (6): CNR2, LIF, MVB12A, NDUFC1, PDGFB, VEGFD
Column: supp_gr.240093.118_Supplemental_Table_S5.xlsx-C-Unnamed_234
Caption: Supplemental Material

Genes (5): CACNA1C, DCTD, HTR1F, IL23R, MTCP1
Column: supp_gr.240093.118_Supplemental_Table_S5.xlsx-C-Unnamed_235
Caption: Supplemental Material

Genes (6): CALCRL, CLTC, CREB3L1, CXCR2, PDGFRA, PSPH
Column: supp_gr.240093.118_Supplemental_Table_S5.xlsx-C-Unnamed_236
Caption: Supplemental Material

Genes (6): CCL7, CDC42, GPR83, HRAS, NDUFV2, PLA2G4F
Column: supp_gr.240093.118_Supplemental_Table_S5.xlsx-C-Unnamed_237
Caption: Supplemental Material

Genes (5): CGA, FGFR1, JUN, TGFBR2, UGT1A9
Column: supp_gr.240093.118_Supplemental_Table_S5.xlsx-C-Unnamed_238
Caption: Supplemental Material

Genes (6): CBL, GPAT4, IL13, MAPK9, PIK3AP1, TRPV1
Column: supp_gr.240093.118_Supplemental_Table_S5.xlsx-C-Unnamed_239
Caption: Supplemental Material

Genes (5): CHRNG, GNB5, HGF, HYKK, TRAF6
Column: supp_gr.240093.118_Supplemental_Table_S5.xlsx-C-Unnamed_240
Caption: Supplemental Material

Genes (6): AP2A1, CSF1, DPM1, IFNA4, MAPK1, PRLHR
Column: supp_gr.240093.118_Supplemental_Table_S5.xlsx-C-Unnamed_241
Caption: Supplemental Material

Genes (6): EIF4E, GALR3, HAAO, PPP3CA, RAB10, TNFRSF13C
Column: supp_gr.240093.118_Supplemental_Table_S5.xlsx-C-Unnamed_242
Caption: Supplemental Material

Genes (5): GCGR, GRK3, IL22, MAPK12, PHYKPL
Column: supp_gr.240093.118_Supplemental_Table_S5.xlsx-C-Unnamed_244
Caption: Supplemental Material

Genes (6): BRS3, CCR3, DBH, LAMA4, RAB5C, TP53
Column: supp_gr.240093.118_Supplemental_Table_S5.xlsx-C-Unnamed_245
Caption: Supplemental Material

Genes (6): CPOX, CYTH1, GABRR3, HSPA1A, IL9R, PPP2R5A
Column: supp_gr.240093.118_Supplemental_Table_S5.xlsx-C-Unnamed_246
Caption: Supplemental Material

Genes (6): CD14, FASN, IL2, P2RY1, RHEB, SMURF2
Column: supp_gr.240093.118_Supplemental_Table_S5.xlsx-C-Unnamed_247
Caption: Supplemental Material

Genes (6): B3GNT3, IL10RB, MAP2K7, PGF, RBSN, SSTR3
Column: supp_gr.240093.118_Supplemental_Table_S5.xlsx-C-Unnamed_248
Caption: Supplemental Material

Genes (6): ACVR1, CHRNA6, ERBB3, MAPKAPK3, NME2, PDPK1
Column: supp_gr.240093.118_Supplemental_Table_S5.xlsx-C-Unnamed_249
Caption: Supplemental Material

Genes (5): EDA, FGF23, PTGER1, RPS6KA5, SLC24A4
Column: supp_gr.240093.118_Supplemental_Table_S5.xlsx-C-Unnamed_250
Caption: Supplemental Material

Genes (5): ALDH1A2, HTR1A, IL18RAP, PPP2R2B, PRKACA
Column: supp_gr.240093.118_Supplemental_Table_S5.xlsx-C-Unnamed_251
Caption: Supplemental Material

Genes (5): BDKRB1, CSF1R, IKBKG, KIT, THEM4
Column: supp_gr.240093.118_Supplemental_Table_S5.xlsx-C-Unnamed_252
Caption: Supplemental Material

Genes (6): ASAP1, FASLG, FGF1, HCRTR2, IBSP, POMT2
Column: supp_gr.240093.118_Supplemental_Table_S5.xlsx-C-Unnamed_253
Caption: Supplemental Material

Genes (5): CHMP4C, FGF4, IFNAR2, IGF1R, MAOA
Column: supp_gr.240093.118_Supplemental_Table_S5.xlsx-C-Unnamed_254
Caption: Supplemental Material

Genes (5): EPS15, FGF16, IFNGR2, NMUR1, SGMS1
Column: supp_gr.240093.118_Supplemental_Table_S5.xlsx-C-Unnamed_256
Caption: Supplemental Material

Paper: PMC6442391 (part 5 of 6)
